Gene lists read by software from the paper's tables and supplementary files (Rummagene). Names were converted to human gene symbols, whatever the organism studied; row order is not kept.

Genes (9): PRKDC MGMT PARP1 ATM APEX1 XRCC3 MPG XRCC1 OGG1
Column: v1.xml-Table_1-Name_ofprotein

Paper: PMC6419097
